Paper: PMC3795683
Gene lists read by software from the paper's tables and supplementary files (Rummagene). Names were converted to human gene symbols, whatever the organism studied; row order is not kept.

Column: pone.0077571.s012.doc-0-Gene
Caption: CD68 expression was increased in Mesenchymal subtype tumors and was associated with decreased survival (**Table S7**)  Gene expression levels in GBM samples (n=159). The GSE16011 GEO dataset was stratified by TCGA subtype (Classical, n=33; Mesenchymal, n=58; Neural, n=19; and Proneural, n=49) based on the 10-nearest neighbor method. The median levels of expression of each gene were reported with interquartile range and compared using pairwise tests.(DOC)  Click here for additional data file
Genes (14): MET CLEC12A CD68 CD81 CX3CR1 F11R KIT P2RY13 AIF1 SELL MERTK CCR2 CADM1 CD93
